Paper: PMC7131892 (part 133 of 222)
Gene lists read by software from the paper's tables and supplementary files (Rummagene). Names were converted to human gene symbols, whatever the organism studied; row order is not kept.

Column: NIHMS1554664-supplement-Sup_DataSet_4.xlsx-GO_AD_AB-Unnamed_185
Genes (31): AGTR1, ARHGAP26, ARL17A, ARPC5, BCL2, BUB3, DLC1, EGR1, GABRB1, GDNF, IL15, INCENP, KERA, MAP3K10, MAPK8IP1, NPPA, NUP205, PID1, PNPLA7, PTPN1, ROR1, RPS27A, RRP7A, SPTAN1, SPTBN2, TACR3, TADA3, TEK, U2AF1L4, UNC13B, VIRMA

Column: NIHMS1554664-supplement-Sup_DataSet_4.xlsx-GO_AD_AB-Unnamed_186
Genes (31): AJAP1, ASXL1, CCDC62, CRY2, DYNC1H1, EAF2, EPHA5, FEZ1, GFAP, GNA12, GNAQ, GRIK3, GSTA4, HBA1, IFNB1, IRS1, LMOD1, METTL2B, MRPS22, NOS3, NPTN, NR2C1, RPS26, SAPCD2, SEPTIN10, SKA1, SPHK1, SPINK1, SRSF2, SUOX, TNFSF11

Column: NIHMS1554664-supplement-Sup_DataSet_4.xlsx-GO_AD_AB-Unnamed_187
Genes (31): ABLIM2, CAP1, CCT5, CD2AP, CKAP5, CLU, CSAD, DEFB1, DPY19L4, EGFR, EME1, GAK, GRIK2, HSPH1, KDM1B, LAX1, NF1, NFKBIE, NRG1, PPIH, PRKCE, PSMC3IP, PTK2, RAB12, RAB42, RARG, RBM15, RPF2, RXRA, SLIT2, TMEM100

Column: NIHMS1554664-supplement-Sup_DataSet_4.xlsx-GO_AD_AB-Unnamed_188
Genes (31): ADAMTS16, APPL1, ARL9, CALR, DDX19B, EGR1, ESD, GM2A, HCN1, ILK, KAT5, KIF18A, LRRC15, MAGI2, MMS19, MRPL48, MTDH, NAT1, NEK7, NRG4, PPT1, RARA, RBBP6, RPL12, RPL23A, RPL7, SHROOM1, SMC6, TRMT10B, UBA52, WASHC5

Column: NIHMS1554664-supplement-Sup_DataSet_4.xlsx-GO_AD_AB-Unnamed_189
Genes (30): ACLY, AMTN, ARNT2, BICD1, BNIP3, CABP1, CDKN2A, CHST4, CLU, CRY2, CTNND1, DCHS1, DNAJB1, DNAJB8, GSN, ISG20, KCNK5, LDB3, MICALL2, MX1, NOSTRIN, NSD1, RAB40C, RELA, RET, RPL23A, SRC, SRD5A1, TRAPPC1, TTN

Column: NIHMS1554664-supplement-Sup_DataSet_4.xlsx-GO_AD_AB-Unnamed_190
Genes (29): ACTR10, BBS12, CDKN2C, CES3, CFL2, CNOT7, CPAP, CXCR6, DCHS1, DENND5B, DUSP2, ESRRA, FLT3, FMN2, GIGYF2, IRGM, KCNB1, KCNV1, KLHL3, MESP1, METTL3, NUDT7, PPARG, RPL7A, RPS26, SMCR8, SP6, TCF7L2, TNFRSF10B

Column: NIHMS1554664-supplement-Sup_DataSet_4.xlsx-GO_AD_AB-Unnamed_191
Genes (31): AKAP13, ALG12, ANKLE1, AP1G1, CER1, CES2, DMTN, DST, GALNS, GBA1, INPPL1, LEP, LIME1, MYOG, NACA, NSMCE2, NUDT16, PER2, PKN1, PTK2B, RAB43, RPS3, RSU1, S100A6, SMAD3, SNX2, TLR9, TMC1, TRMT61A, VPS4A, VPS72

Column: NIHMS1554664-supplement-Sup_DataSet_4.xlsx-GO_AD_AB-Unnamed_192
Genes (31): ADRA1A, ARSG, ATXN2, BCAN, BUB1B, CACNB2, CAPN5, CAPZA3, CHUK, COMMD7, DNAAF19, FCER1G, FEV, GATAD2A, GREM1, GRK2, HAUS1, HBB, MCM3AP, NOTCH1, NR1D2, NRTN, PFKFB2, PNP, PPME1, RAN, RELA, RGS7, SULF2, TMEM63C, ZC3H7A

Column: NIHMS1554664-supplement-Sup_DataSet_4.xlsx-GO_AD_AB-Unnamed_193
Genes (31): AJAP1, AP3B1, C2CD3, CACNA1A, CKS2, CTBP2, DAG1, EPB41, EPB42, GAK, HMGA2, HNRNPA2B1, HP, KIRREL3, KMT2D, LMNA, MIS18A, MYBBP1A, NEIL2, NUAK2, OPA1, PAK1, PATL2, PI4KA, PILRB, PLEKHG5, RPS29, RUVBL2, SULT1B1, SYNPO2L, VDAC2

Column: NIHMS1554664-supplement-Sup_DataSet_4.xlsx-GO_AD_AB-Unnamed_194
Genes (27): ACSL3, AP2A1, ARID5B, ATP13A2, AXL, CACNB2, CCSAP, CTNNB1, GADD45GIP1, GNAT3, KASH5, M1AP, MED16, MYO1A, PC, PIK3CA, PYHIN1, RAMP3, RASGRP4, RPS28, RPS3, SBF2, SELENOF, SOD1, STAT5B, TGM2, WBP2

Column: NIHMS1554664-supplement-Sup_DataSet_4.xlsx-GO_AD_AB-Unnamed_195
Genes (29): ANKLE1, ARL8B, CTNNB1, CXCR4, DDX54, DIO3, DLG5, FZD2, GPS2, GRIN1, HYOU1, IFI16, ISY1, KCNC2, KNDC1, MAP1A, MPC2, NR2F1, PCMTD1, PDE12, PDIA2, RAB12, RBM15, RBPJ, RPS28, SKA1, SLC12A4, TIRAP, UBE2J2

Column: NIHMS1554664-supplement-Sup_DataSet_4.xlsx-GO_AD_AB-Unnamed_196
Genes (29): AXIN2, CTBP2, FIBIN, FLT3, GABRB3, GNG10, GRAMD2B, H2AC25, IL18, ITGB1, ITPR2, KALRN, LPIN3, MGST3, NOD2, NRAS, NUP35, P4HB, PDGFA, PMF1, PTPRO, PWP2, RBPJ, SDC4, SORT1, TET2, THOC7, TRAPPC12, UBE2N

Column: NIHMS1554664-supplement-Sup_DataSet_4.xlsx-GO_AD_AB-Unnamed_197
Genes (29): ARL2, BANF1, BCL2L11, CCNL1, CHAC2, DIXDC1, DNAJC25-GNG10, FEM1B, FRAT2, GBA1, GNG2, KASH5, LAMTOR5, LCMT2, MYO5B, NR4A1, PCNT, PKN1, PLCG1, PPAN-P2RY11, RASGRP1, RFXAP, SCN3B, SHOX2, SMURF1, SPAG17, UBC, WDFY3, ZNF366

Column: NIHMS1554664-supplement-Sup_DataSet_4.xlsx-GO_AD_AB-Unnamed_198
Genes (29): ACP2, AGO2, BMP6, BTG1, CDKN1A, CHMP6, CHRFAM7A, CIAO1, EFNA1, ENTPD5, FER, GBP7, LYN, MPV17L2, MRPS23, NCKAP1L, NET1, OXTR, PAX9, PRICKLE2, RAB3B, RACGAP1, RCHY1, SAXO1, TAF7, THBS3, TPM4, TWF1, VPS11

Column: NIHMS1554664-supplement-Sup_DataSet_4.xlsx-GO_AD_AB-Unnamed_199
Genes (29): ADAM17, ANGPT1, ARL13B, ARL17B, BMPR2, CDK7, CHMP4A, CORO6, ELSPBP1, FAM161B, HSPA14, HTR3A, LSM14A, METTL15, MIMS2, MRPS11, NAT8, OR56A1, PER1, PFKFB2, PIWIL1, POU4F2, SENP2, SPTBN2, SYCE2, TKT, TMEM165, VPS28, VPS37D

Column: NIHMS1554664-supplement-Sup_DataSet_4.xlsx-GO_AD_AB-Unnamed_200
Genes (28): ADAM8, ADAMTS1, ALOXE3, BHLHE40, CATSPER2, CD28, CKS2, CTSL, DENND4A, DNAJB13, DNAJB14, DST, EEF2, IRGM, IST1, LGR4, MEIOB, MOCS2, MYZAP, NCOA3, NQO1, PTK2, RAC3, RAMAC, SLC26A1, SOX9, SQSTM1, WHAMM

Column: NIHMS1554664-supplement-Sup_DataSet_4.xlsx-GO_AD_AB-Unnamed_201
Genes (27): ARL14EP, CALR, CNST, CNTF, FLCN, FOS, HFM1, MEIS2, MRPL41, NME1, P2RX4, PARP10, PENK, PMEPA1, PPIA, RIN1, ROBO1, SACK1C, SAV1, SCD5, SCNN1G, SDC4, SHISA5, TERT, TIAM1, WNT10B, XIRP1

Column: NIHMS1554664-supplement-Sup_DataSet_4.xlsx-GO_AD_AB-Unnamed_202
Genes (26): ALOX15B, APEH, BFSP2, BTC, CACNG2, CDKN1A, CEP250, ENOPH1, ERO1A, ETV5, IWS1, JMY, LPIN1, MRPS16, MYO1E, OR5T1, PCK1, RAD23A, RADIL, SETMAR, SMC6, SNTB2, SNX14, STK17A, TADA1, ZFPM2

Column: NIHMS1554664-supplement-Sup_DataSet_4.xlsx-GO_AD_AB-Unnamed_203
Genes (26): ADGRF1, BEST1, BLOC1S1, BMP4, DENND6A, DTX1, FKBP1C, FZD5, GJA1, HAS2, HOXB7, IST1, MGMT, MRPL54, NRIP1, PRMT1, PTK2, RNF123, S1PR1, SCGB2A1, SLC8A1, SLU7, SMARCAD1, SNCA, TRIM63, WNT9B

Column: NIHMS1554664-supplement-Sup_DataSet_4.xlsx-GO_AD_AB-Unnamed_204
Genes (25): ABAT, ANTXR1, BHMT, CCT8L2, CDK5R2, CEBPG, CLEC4G, CNOT1, DAB2, DENND2C, DNAH3, DYDC1, FNDC1, HOXB13, IL1B, KCNJ4, LTV1, MRPL30, PHF21A, S1PR1, SGO2, SUN3, TBX1, TRIM46, TSKS

Column: NIHMS1554664-supplement-Sup_DataSet_4.xlsx-GO_AD_AB-Unnamed_205
Genes (25): ACE, BECN1, BMP2, BMP4, CCT3, CD164, DNAJC19, DYNC1I1, GAS6, GRIN1, INSR, IRF7, KCNV2, LMOD2, MRPL40, NEUROD2, NIPBL, OR56A4, OTULIN, PCYOX1L, PPM1D, SUN1, TAF5L, THY1, VIRMA

Column: NIHMS1554664-supplement-Sup_DataSet_4.xlsx-GO_AD_AB-Unnamed_206
Genes (25): CCR7, CHEK2, DNLZ, ENAH, FGG, GAA, GNS, IL1B, INTS1, KIF18B, MED4, METTL3, MMUT, MTSS1, NPHS1, NR2F2, PRKCI, PTTG1, SCN11A, SMCR8, SYNJ1, TMPRSS2, TRAP1, TRMT61B, WNT3A

Column: NIHMS1554664-supplement-Sup_DataSet_4.xlsx-GO_AD_AB-Unnamed_207
Genes (25): ACTL6A, ATG14, BCL2, BMP2, CALM3, CHD7, CHMP4C, CKAP4, CLDN6, CSGALNACT1, DRD1, E2F7, EPS8L2, GNAT3, KIF24, MYORG, PPARGC1B, PRKCE, PYHIN1, RPL30, RXRA, SCNN1B, TRAF2, TSLIG3B, WNT4

Column: NIHMS1554664-supplement-Sup_DataSet_4.xlsx-GO_AD_AB-Unnamed_208
Genes (25): API5, ARID2, ASXL1, CDK5R2, DCLK3, GATA4, GRB2, GSTO1, HSF1, ID1, KCNAB1, KLHDC2, MMP14, NFIA, NODAL, PCNT, PIN1, PPARA, PTEN, RAD21, SIVA1, TM6SF1, TRAF2, TXNDC5, ZNF274

Column: NIHMS1554664-supplement-Sup_DataSet_4.xlsx-GO_AD_AB-Unnamed_209
Genes (25): AGO3, ALS2CL, APBB1, ATF7IP, CALCOCO2, CCNT1, CSRP1, CYP26C1, ENC1, FZD1, HEG1, HSD17B12, IFITM2, KCNK9, KIF19, LZTFL1, NIBAN2, PDE3A, PPIL3, RUSC1, SMYD3, SUN1, TAF3, TICAM1, VANGL2

Column: NIHMS1554664-supplement-Sup_DataSet_4.xlsx-GO_AD_AB-Unnamed_210
Genes (25): AKR1C3, APIP, CALR3, ERBB4, GEM, KIF26B, KIT, MRM3, NR5A1, PDE2A, PRKN, QSOX2, RACGAP1, RIPK3, RND1, SCN9A, STMN3, SYNPO2L, TCAP, THRA, TLN2, TUBA4A, VMA22, ZC3H12A, ZYX

Column: NIHMS1554664-supplement-Sup_DataSet_4.xlsx-GO_AD_AB-Unnamed_211
Genes (25): AJUBA, BAP1, CCL19, CLIC4, COPRS, DOCK4, ESRRG, GLYAT, GNG5, HSPE1-MOB4, IRF3, KLHL21, NSMF, OR13F1, P4HB, PINK1, PYGO2, RCC1, RNF169, RPL8, SKA3, SPTAN1, STX17, SYNPO, TFAP2A

Column: NIHMS1554664-supplement-Sup_DataSet_4.xlsx-GO_AD_AB-Unnamed_212
Genes (24): ABRAXAS2, AKR1C1, CLIC3, DCTN5, FGD6, FOXC2, GGTLC1, GNL3, IFIT1, IQCF1, ITGA5, ITGB2, KIF26B, MAP1LC3C, MYO7A, PATL1, PRKRIP1, SHC2, SIX1, STRN3, SYNPO2, TIPARP, TRMT112, YAP1

Column: NIHMS1554664-supplement-Sup_DataSet_4.xlsx-GO_AD_AB-Unnamed_213
Genes (24): ADCY4, ARRB1, B3GAT3, BRDT, CEP57, CHRNA5, CNR2, DAG1, DISC1, GADD45G, ICE1, JAK1, KANK2, KLF15, MRPL42, NEMP1, PRMT2, RAP1B, SLC52A2, SNTG2, SOX11, TDRD12, TEPSIN, TRAPPC5

Column: NIHMS1554664-supplement-Sup_DataSet_4.xlsx-GO_AD_AB-Unnamed_214
Genes (24): ASPH, CENPN, CFL1, CRTC2, DDRGK1, DLAT, GATAD2A, HEYL, IFITM1, JUN, KCNAB3, KLF2, NEXN, PBXIP1, PHOSPHO1, PRCP, RYR1, SHC2, SIX3, SLC27A1, STAT6, TERT, TRAPPC6B, TRMT10C

Column: NIHMS1554664-supplement-Sup_DataSet_4.xlsx-GO_AD_AB-Unnamed_215
Genes (24): ACTR2, ARPC5, CCT3, CHRNB1, CIRSR, CNTNAP2, FAM107A, KCNA5, LAMP1, NCOA6, NDEL1, OXSM, RAB6A, SMAD3, SMARCA4, SNX9, SPATA13, SPIDR, SPRY1, SSH3, SULT1A1, TONSL, UVRAG, ZFPM1

Column: NIHMS1554664-supplement-Sup_DataSet_4.xlsx-GO_AD_AB-Unnamed_216
Genes (24): ABLIM3, AKAP9, ARHGEF37, ATXN2L, CAPZA2, CIAO2B, CLASP2, CNGB3, DDR2, EPO, FGF2, GLMP, HDAC2, HPGD, LEP, LRRC14, MAT1A, MTHFR, NDEL1, PRKCSH, SLC3A1, TERB2, TH, TNFRSF4

Column: NIHMS1554664-supplement-Sup_DataSet_4.xlsx-GO_AD_AB-Unnamed_217
Genes (23): ACSL1, AEBP2, CATSPERD, CIAO2A, DMAP1, DNAJC13, FOXH1, FZD2, GDF15, GNAI1, GPATCH3, GRIN2A, ISG15, KCNS3, KIF15, LATS1, LIME1, NCSTN, NIPBL, PLK1, POLR3D, SUN5, UGT2B15

Column: NIHMS1554664-supplement-Sup_DataSet_4.xlsx-GO_AD_AB-Unnamed_218
Genes (24): BEND3, CACNG2, CAPN2, CAV3, CD55, DACT2, DENND5A, DGCR8, HEXIM2, KCNMB3, LRP5, MRPL38, NFATC1, PAK4, PLK1, RORB, SEZ6L2, SHROOM1, SLC49A4, SPTBN2, SULT1A2, TDG, TDO2, TEPSIN

Column: NIHMS1554664-supplement-Sup_DataSet_4.xlsx-GO_AD_AB-Unnamed_219
Genes (23): ATOH8, BMPER, CHP2, CYP2B6, DDIT3, GCSAM, GFI1, IRS2, KCNG3, KIF6, MAP3K10, MRPL53, NKX2-5, PDK1, SMARCC2, SPPL2A, SUZ12, TERB2, TMC8, TRAF3, XIRP2, YWHAH, ZNF502

Column: NIHMS1554664-supplement-Sup_DataSet_4.xlsx-GO_AD_AB-Unnamed_220
Genes (24): ANAPC2, BCR, CD2BP2, CDK5, CHST9, CYP2F1, DEFA1, GRIK1, IFNL3, MAJIN, MEI1, MYO1H, NAAA, NFASC, NLRP3, NOG, NSUN3, RB1, SHH, SMO, STX3, TECPR1, TOP2A, TRAF7

Column: NIHMS1554664-supplement-Sup_DataSet_4.xlsx-GO_AD_AB-Unnamed_221
Genes (24): ANGPT1, CDK5R1, CDT1, CLASP2, CYP2A13, DDR2, DDX19A, ESR2, FGF3, FOXA1, H1-8, KIF27, LBH, MRPL23, MYO1D, PCBP1, PCBP2, PRKAA1, RARA, SCARB2, SOX17, TBX1, TMEM37, YWHAB

Column: NIHMS1554664-supplement-Sup_DataSet_4.xlsx-GO_AD_AB-Unnamed_222
Genes (24): ACSS1, ADARB1, CLDN5, DLG4, ENPEP, GTF2A2, IRX5, KCNK3, LLGL1, MIS12, OSR2, PFN4, PLD6, PLEKHG7, PLIN5, REEP3, RNF34, RPL9, RYR2, S100A9, SAFB2, SMAD3, TOR1AIP2, VPS16

Column: NIHMS1554664-supplement-Sup_DataSet_4.xlsx-GO_AD_AB-Unnamed_223
Genes (24): ADRA1B, ANXA5, CALM1, CDK5R1, CHI3L1, CMTR2, CTNNB1, DPP4, EGF, GRIN1, IRGM, KCND3, MAP1A, MMS19, NCOA2, PLEKHG4, PLRG1, S100A12, SKA3, SLIT3, STARD10, TRIM5, TRPM4, TTC8

Column: NIHMS1554664-supplement-Sup_DataSet_4.xlsx-GO_AD_AB-Unnamed_224
Genes (24): ANO5, CNPY4, DBI, DSTYK, EHMT1, EML5, GABARAPL1, ITGA2, MAJIN, MRPS17, MTOR, PAK4, PAWR, RET, RNF25, ROBO2, SLC30A1, TBC1D14, TGFB1I1, TRAPPC4, TRIM16, TYMS, WWP2, ZNF217

Column: NIHMS1554664-supplement-Sup_DataSet_4.xlsx-GO_AD_AB-Unnamed_225
Genes (24): ABRAXAS2, ANO6, ARHGEF12, ASS1, ATPAF2, CES1, CTNNB1, FBN1, FEN1, FLRT2, GLIPR1, KCNK7, KRAS, MYOCD, MYOZ1, PCNA, PDXP, RPS14, SETD2, SLC26A2, STK36, TMEM43, UBA52, UVRAG

Column: NIHMS1554664-supplement-Sup_DataSet_4.xlsx-GO_AD_AB-Unnamed_226
Genes (24): AXIN2, B3GNT7, BCL2L1, CCDC62, CCNB1, CNOT7, DLC1, FAM20C, GSTM2, IRGM, KCNH6, KERA, MICAL3, MTCL1, NPY2R, PDGFA, PPIH, PPP1R42, PRAM1, PRKCI, SGPL1, SPACA9, TDRKH, TOB1

Column: NIHMS1554664-supplement-Sup_DataSet_4.xlsx-GO_AD_AB-Unnamed_227
Genes (24): AIM2, CEP57, CHRM1, CHRNA9, CHTF8, CR1, FRS2, GATA2, IL16, IRAK2, LATS1, MICAL2, PLEC, PLRG1, PTCH1, RBM14, SATB1, SLC15A4, SPTAN1, SS18, ST3GAL2, TWF2, UGT2B11, YWHAZ

Column: NIHMS1554664-supplement-Sup_DataSet_4.xlsx-GO_AD_AB-Unnamed_228
Genes (24): BTBD17, C12orf76, CAMK1, CCT2, DEFA3, EIF5AL1, FIBP, HSP90B1, ILK, ITSN2, MFF, NEB, NKX6-1, PLD6, PPP2R2A, PTPN22, RGS14, RXRA, SETD3, SLC34A1, SLC35B2, SPATA46, TAF4B, VPS33A

Column: NIHMS1554664-supplement-Sup_DataSet_4.xlsx-GO_AD_AB-Unnamed_229
Genes (24): ACAN, B2M, BUB1, CALM1, CATSPER1, CBX4, CDH5, CHMP1B, CLMP, CTNNA3, DCHS1, DEFA1B, DIAPH1, GPX1, KMT5A, LRP4, MAP1LC3B, MESP2, NXNL1, SH3TC2, TRIM13, VAV3, ZC3H12A, ZNF621

Column: NIHMS1554664-supplement-Sup_DataSet_4.xlsx-GO_AD_AB-Unnamed_230
Genes (23): AHCYL2, AQP1, ARID2, BCL2, CHRNA7, DENND4B, ESCO2, FHL3, HEYL, NDEL1, NELFA, NOC3L, NRXN1, PSRC1, RARA, RNF138, SERPINB7, SIN3A, SPACA3, TRIM59, UBE2V1, WTIP, YWHAB

Column: NIHMS1554664-supplement-Sup_DataSet_4.xlsx-GO_AD_AB-Unnamed_231
Genes (23): APC, ARHGEF15, B4GALT5, BHLHA15, CARM1, CLDN9, CLTC, DNAAF4, FAT4, GREM1, HAND2, KCNE3, NGF, NR0B2, PDIA3, PLK1, PRMT3, PRNP, PTPN9, RBM4, SPATA32, SYCE1, UGT1A9

Column: NIHMS1554664-supplement-Sup_DataSet_4.xlsx-GO_AD_AB-Unnamed_232
Genes (23): CERS6, FMNL1, GPAT4, GRIN1, ITGAM, KIDINS220, LSM14A, MAP1A, MAP3K7, PPARG, PRPF8, RASGEF1A, RERE, RFLNB, RMC1, RYR1, SMAD3, SMYD3, TLR3, TPM4, TRAPPC12, UBA52, UGT1A1

Column: NIHMS1554664-supplement-Sup_DataSet_4.xlsx-GO_AD_AB-Unnamed_233
Genes (22): ADSS1, ALG14, APOBEC3G, B4GALT3, CNTN2, CTNNB1, ECT2L, EGLN2, EPHB4, ERN2, FZD6, GOLGA2, MICAL1, MOS, NKX3-1, NPC1, PRDM16, RAN, RSRC1, SCN4B, SETD4, YWHAG

Column: NIHMS1554664-supplement-Sup_DataSet_4.xlsx-GO_AD_AB-Unnamed_234
Genes (22): ACY1, ANO6, AQP2, BCDIN3D, BCL10, CCNH, CEND1, DHCR7, HLCS, IFITM3, INPP5K, KATNAL2, MRAP, MUS81, NACA, PI4KA, PRKN, RGL3, SART1, SYK, USP37, XIRP1

Column: NIHMS1554664-supplement-Sup_DataSet_4.xlsx-GO_AD_AB-Unnamed_235
Genes (22): APOBEC3D, CCIN, CREG1, CTNNB1, DCLK2, DENND6B, FBLL1, GLDN, KCNA3, MRGPRF, MYH6, PDGFRA, RMI2, SERPINF1, SNTB2, SPRY2, STIM1, TAF3, THEM4, TNKS, TRPM2, UGT1A7

Column: NIHMS1554664-supplement-Sup_DataSet_4.xlsx-GO_AD_AB-Unnamed_236
Genes (21): APOBEC3C, BTRC, CBS, CDH2, CLK2, GDNF, HSPG2, IHO1, ITSN1, KCNA2, MAP2K1, MPHOSPH8, MRTFB, NR1I3, PARVA, RAC1, SEMA4D, TAOK3, TNKS, TUBA1A, WBP2

Column: NIHMS1554664-supplement-Sup_DataSet_4.xlsx-GO_AD_AB-Unnamed_237
Genes (21): ACOT11, AGRN, BDNF, CREG1, DENND1C, HS3ST5, KCNJ10, KIF5B, LEMD3, MDFIC, NF2, NPNT, PRKCB, PTK2, RYR2, SCAI, SRSF1, SSTR4, TUBA1C, USP21, WDR5

Column: NIHMS1554664-supplement-Sup_DataSet_4.xlsx-GO_AD_AB-Unnamed_238
Genes (21): BMAL1, BPNT1, BSPH1, CHMP4A, CTSK, DENND1B, DLL1, DPY19L1, FEM1B, HDGF, HTR3C, LIMS1, MAP3K7, MAPT, NCKAP5L, PIWIL2, PRKCE, RUFY1, TBR1, TERF2IP, UBE2C

Column: NIHMS1554664-supplement-Sup_DataSet_4.xlsx-GO_AD_AB-Unnamed_239
Genes (21): AGAP2, BLOC1S5, CDK2AP2, CENPS, CHMP1B, COL4A3, GATA4, GREM1, HPGDS, KCNG2, LAT, LEMD3, LHX9, MBD2, MTOR, NRIP1, SHTN1, SNAPIN, TRIM8, YWHAG, ZNF335

Column: NIHMS1554664-supplement-Sup_DataSet_4.xlsx-GO_AD_AB-Unnamed_240
Genes (21): AGT, AKIRIN1, ARHGEF33, BCL2L1, CATSPER4, CCNB1, CCNE2, CDK9, CLEC5A, CTR9, KCNIP1, KLHL17, LIMD1, PDCD6IP, PDHA2, PLAG1, S100A7, SMAD3, SOX18, TEKT1, ZNF354A

Column: NIHMS1554664-supplement-Sup_DataSet_4.xlsx-GO_AD_AB-Unnamed_241
Genes (21): ARHGEF28, ARL6IP4, BMPR2, CDH2, CDK7, DAB2IP, ERCC4, HDAC3, HID1, HTR2B, ITGB3, KCNA4, LRRK2, NFKBIZ, NOD2, PARVB, PCSK9, PMVK, PRMT6, PSEN2, SLC29A2

Column: NIHMS1554664-supplement-Sup_DataSet_4.xlsx-GO_AD_AB-Unnamed_242
Genes (20): ARHGEF38, CAB39, DAZAP2, GABRG3, HOOK3, MTHFD2L, NLRP6, NOTO, NR1I2, NTMT2, PLAC8, PRNP, RELN, RHEBL1, RMI2, ROCK2, RPS9, STXBP1, TMEM201, UMOD

Column: NIHMS1554664-supplement-Sup_DataSet_4.xlsx-GO_AD_AB-Unnamed_243
Genes (20): ARHGEF25, BLOC1S3, CDK5RAP2, CHMP6, CTDNEP1, EEF1AKMT2, GTF2H2C, KCNJ14, LEFTY1, LRRC15, LRRK2, MARCHF1, MTDH, MYCN, NDST3, NFKBID, REEP4, RPS7, SPRY2, TMED10

Column: NIHMS1554664-supplement-Sup_DataSet_4.xlsx-GO_AD_AB-Unnamed_244
Genes (18): ATP6V1B2, CACNB4, CDC26, DYNLRB2, EIF2AK3, ELOVL7, EMX2, FAT4, MAML2, MMD2, MYBPC1, PCMTD2, PUM1, STX17, SYNE3, TLN2, TRAPPC9, ZEB1

Column: NIHMS1554664-supplement-Sup_DataSet_4.xlsx-GO_AD_AB-Unnamed_245
Genes (19): ABI1, AGO4, ANKRD1, ATP6V0D2, COMMD1, CTNNB1, EGFLAM, GRIN2B, HORMAD2, IRX1, KCNK4, KLF11, LCMT1, LMNB2, RPS6, RYR1, S100A4, SNTB2, THAP7

Column: NIHMS1554664-supplement-Sup_DataSet_4.xlsx-GO_AD_AB-Unnamed_246
Genes (18): ABLIM3, ACSL6, AFAP1, ARRB1, BOK, CX3CR1, DAB2IP, EIF4ENIF1, GNB2, HASPIN, IRX2, KCNB2, METTL6, NAPRT, NF1, NPAT, ROR2, TUT4

Column: NIHMS1554664-supplement-Sup_DataSet_4.xlsx-GO_AD_AB-Unnamed_247
Genes (18): ADAM10, ARID5B, CCL21, CLOCK, CSKMT, GRID1, LGALS9, MYO18A, MYO5A, PDP1, RGS14, RNF212, SIX2, SNX33, SYNPO2, VLDLR, WT1, ZNF354C

Column: NIHMS1554664-supplement-Sup_DataSet_4.xlsx-GO_AD_AB-Unnamed_248
Genes (18): ANXA1, CFL1, DCXR, DPY19L2, FXN, GAS6, GEN1, HES5, KIF11, MTSS1, PFN3, PLK3, RBM11, RIPK1, SAP18, STOM, STPG4, WNT10B

Column: NIHMS1554664-supplement-Sup_DataSet_4.xlsx-GO_AD_AB-Unnamed_249
Genes (18): ARRB1, BRSK2, CIRSR, DAG1, ERN1, FAM161A, ISCA2, MCMDC2, MYO6, NSUN6, P2RX4, PKHD1, PRKN, PYDC1, SCN5A, SURF4, THRB, YTHDF2

Column: NIHMS1554664-supplement-Sup_DataSet_4.xlsx-GO_AD_AB-Unnamed_250
Genes (18): ATG13, AURKB, DPY19L3, GABARAP, HACD1, HAS2, ITGAV, KCNH8, MAP2K5, MDM2, MRTFA, MTOR, PEAK1, POU4F2, TMEM138, TMEM179B, TRMT9B, UBB

Column: NIHMS1554664-supplement-Sup_DataSet_4.xlsx-GO_AD_AB-Unnamed_251
Genes (18): BEND6, C14orf39, CCNE2, CDK1, CSPG4, FOS, GMFB, KCNQ3, KMT2B, MAPK8IP3, MED4, MORF4L1, NDST2, NRXN1, OPA1, PDGFD, SIDT2, THBS1

Column: NIHMS1554664-supplement-Sup_DataSet_4.xlsx-GO_AD_AB-Unnamed_252
Genes (17): ARHGEF15, CIAO2B, CIB2, DCLK2, DPP10, DSN1, KCNJ12, PLA2G1B, PTPN14, PYGO1, RCC1, RPL4, RPLP1, RRS1, SVIL, TDG, TRIM69

Column: NIHMS1554664-supplement-Sup_DataSet_4.xlsx-GO_AD_AB-Unnamed_253
Genes (16): ABCB9, ACSM1, AEN, BCL2, BDNF, CSRP2, IL10, KCND2, KLHL27, L3MBTL3, MAP3K12, MAPT, PKHD1, RCC2, TADA1, ZNF804A

Column: NIHMS1554664-supplement-Sup_DataSet_4.xlsx-GO_AD_AB-Unnamed_254
Genes (17): ACSF2, ALK, CDK5R1, DUSP5, JMY, KCNH7, MYO5A, NR5A1, PLBD2, PTEN, RHOG, SEPTIN1, SOX18, SRSF10, SYNE4, TTLL6, WARS1

Column: NIHMS1554664-supplement-Sup_DataSet_4.xlsx-GO_AD_AB-Unnamed_255
Genes (17): FOXB1, IQGAP1, KAZN, KIF5B, LPO, LRRC26, MED21, MRPS23, MYH6, NDUFC2, PIM1, PLCE1, RCC1, RHOG, RPLP2, TRIM8, WEE2

Column: NIHMS1554664-supplement-Sup_DataSet_4.xlsx-GO_AD_AB-Unnamed_256
Genes (17): ANG, AP1S3, CD151, CDYL, CLCNKB, DNAI2, FGF2, GPX4, LAMB2, MAML3, MEIOC, MGARP, MIEF2, NEUROD2, PARN, SPTAN1, TNRC18

Column: NIHMS1554664-supplement-Sup_DataSet_4.xlsx-GO_AD_AB-Unnamed_257
Genes (17): ANO9, ARIH2, CATSPERZ, DAB2, GTF2E2, HDAC3, ID4, MAPK15, MARVELD3, MVD, PARVA, PDE5A, PLCB1, PLEC, PTEN, UBP1, YAP1

Column: NIHMS1554664-supplement-Sup_DataSet_4.xlsx-GO_AD_AB-Unnamed_258
Genes (17): CYP7B1, DDX42, DMAP1, EGF, GAK, GGT6, MYO1C, NPIPA1, PAQR5, PDPK1, PRNP, SCN10A, SKA2, SLC26A6, SPACA7, TUBB8B, WNT3A

Column: NIHMS1554664-supplement-Sup_DataSet_4.xlsx-GO_AD_AB-Unnamed_259
Genes (17): ADCY3, CALR, CEP57L1, CTR9, GABPA, KCNQ5, KSR1, MALT1, MAP3K11, MAPK8IP3, MCOLN2, NRAP, OVOL1, PDHB, PTPN11, SLFN14, THAP7

Column: NIHMS1554664-supplement-Sup_DataSet_4.xlsx-GO_AD_AB-Unnamed_260
Genes (17): ABCA5, AHCYL1, AKAP5, CALHM1, CDCA2, CEBPA, CYP1B1, FZD2, MMS19, MYD88, MYL4, NOC4L, PDE6H, RARG, SAA1, TOM1L1, ZNF830

Column: NIHMS1554664-supplement-Sup_DataSet_4.xlsx-GO_AD_AB-Unnamed_261
Genes (17): ACTR2, CCDC66, CNOT7, DNAH12, DUSP6, GH1, GSTM4, INTS5, KIF18B, MSRB1, NPM1, PI4K2A, PPARGC1B, RASA3, RELA, SMARCC1, TOB1

Column: NIHMS1554664-supplement-Sup_DataSet_4.xlsx-GO_AD_AB-Unnamed_262
Genes (16): ADIPOQ, CD34, COMMD1, FANCM, FES, HTR3E, KLC2, MAP3K12, MAT2A, MED7, NPAP1, RCSD1, RRAGA, SFMBT2, SKAP1, USP8

Column: NIHMS1554664-supplement-Sup_DataSet_4.xlsx-GO_AD_AB-Unnamed_263
Genes (16): CAPZA2, CHST14, CLTC, DCTN2, GNAQ, GRIP1, HCN4, HTR3D, KPNA4, NTRK3, RPS17, SETD2, SMAD2, SMC5, SYCP2, TRIB1

Column: NIHMS1554664-supplement-Sup_DataSet_4.xlsx-GO_AD_AB-Unnamed_264
Genes (16): CAV3, CKAP5, DRAM2, DYNC1H1, FHL3, FOXC2, GABRA5, GATA6, HNRNPD, INF2, IQGAP1, NFU1, P2RX2, SARNP, TLR6, USP16

Column: NIHMS1554664-supplement-Sup_DataSet_4.xlsx-GO_AD_AB-Unnamed_265
Genes (16): ABRA, ACTG1, ARRB2, BASP1, CASP6, CLCNKA, DENND1B, EEF1A1, EME2, FASN, PDPK1, PHACTR4, SFR1, SLC35D3, TTLL11, ZNF383

Column: NIHMS1554664-supplement-Sup_DataSet_4.xlsx-GO_AD_AB-Unnamed_266
Genes (16): ACAN, BAIAP2, BTD, CMKLR1, GAS6, KCNK18, LEF1, RBM14, RBPMS, SOX11, SPIRE2, TMEM120B, TOM1L1, TP53, UBOX5, UVRAG

Column: NIHMS1554664-supplement-Sup_DataSet_4.xlsx-GO_AD_AB-Unnamed_267
Genes (16): ADCYAP1, AP5Z1, ARHGDIA, BRMS1, CSGALNACT2, GCNT4, LMLN, NRG1, PPP3CA, PRKD1, SPPL3, STK38L, SYCP1, TMEM201, TPCN1, TUBB6

Column: NIHMS1554664-supplement-Sup_DataSet_4.xlsx-GO_AD_AB-Unnamed_268
Genes (15): ANG, CHAMP1, FZD4, GPR4, JPT1, MINK1, P4HB, RPTOR, SKI, SLC30A2, STING1, TARBP2, TCP11L1, TPST1, ZACN

Column: NIHMS1554664-supplement-Sup_DataSet_4.xlsx-GO_AD_AB-Unnamed_269
Genes (16): CARD14, CD1D, ELK4, GABRD, GLB1, IRX3, MAPK4, MISO1, NEMP2, PIP5K1C, RAB11B, RB1, RMDN1, SMC5, SNURF, VPS16

Column: NIHMS1554664-supplement-Sup_DataSet_4.xlsx-GO_AD_AB-Unnamed_270
Genes (15): AQP11, ARPC4, B3GNT2, CD1B, CDK5R1, CTBP1, DDIT3, GRB7, METTL21C, P2RX2, POM121, PRKN, RPTOR, SPRY4, TOP1

Column: NIHMS1554664-supplement-Sup_DataSet_4.xlsx-GO_AD_AB-Unnamed_271
Genes (15): ARHGAP35, ARPC1A, ATP13A2, CLCN1, CTNNBIP1, ELOVL6, FOSL1, IPO4, PEAK3, PRC1, SIK1, SSTR1, STAC3, TNFRSF11A, TUBAL3

Column: NIHMS1554664-supplement-Sup_DataSet_4.xlsx-GO_AD_AB-Unnamed_272
Genes (15): AKT1, ATP6V0D1, AURKB, CENPW, ERBB2, ESR2, FOCAD, GPHRB, GSTA4, MICAL3, MYO6, PSAPL1, RRP1B, SPHK1, UBE2L3

Column: NIHMS1554664-supplement-Sup_DataSet_4.xlsx-GO_AD_AB-Unnamed_273
Genes (15): AIRE, ANXA4, CATSPER4, CBLC, CHST11, CYP1A1, GATA2, NHLH2, PARVB, RCC2, SLC51B, SOD1, SYCE1L, TWF2, VPS11

Column: NIHMS1554664-supplement-Sup_DataSet_4.xlsx-GO_AD_AB-Unnamed_274
Genes (15): AFAP1, AKT1, ALOX15B, BCL10, CCDC66, DSEL, FAM169A, FMN1, LCMT1, MFSD12, NF2, PIDD1, PRMT2, RYR1, TGFB1I1

Column: NIHMS1554664-supplement-Sup_DataSet_4.xlsx-GO_AD_AB-Unnamed_275
Genes (15): ADCYAP1, AP2M1, ARPC4-TTLL3, CACNA1H, CXCR2, GRK5, MAP10, MAP3K6, MAP6D1, MME, PDE2A, PMF1, STRIP1, SUCLG2, UBE2N

Column: NIHMS1554664-supplement-Sup_DataSet_4.xlsx-GO_AD_AB-Unnamed_276
Genes (15): ADIPOQ, AGXT, CCN1, CHRNG, CIMAP1D, CORO7, CYB561A3, DUSP10, LILRB4, NEUROG2, NOS1AP, NPC1, NUP62, PDLIM7, TONSL

Column: NIHMS1554664-supplement-Sup_DataSet_4.xlsx-GO_AD_AB-Unnamed_277
Genes (15): ACOT12, ANXA6, ARRB2, CTNNBIP1, FIGN, FOXH1, JTB, MACO1, MAPT, MYH4, PLAG1, PRKACB, RNF212B, SCN8A, TPCN2

Column: NIHMS1554664-supplement-Sup_DataSet_4.xlsx-GO_AD_AB-Unnamed_278
Genes (15): ANXA6, ARHGDIA, DISP3, EPHB3, IGF2R, LAPTM5, LMO4, MAML1, MYO15B, PARP10, PDP2, RAB13, SHISA7, SKA2, SYCE3

Column: NIHMS1554664-supplement-Sup_DataSet_4.xlsx-GO_AD_AB-Unnamed_279
Genes (14): ACSM6, APOD, CNEP1R1, FOXS1, KCNMB2, KIF4B, MTA1, NOG, PARP1, PCBP2, PROK1, SDC3, SOD1, SRSF2

Column: NIHMS1554664-supplement-Sup_DataSet_4.xlsx-GO_AD_AB-Unnamed_280
Genes (14): CACNA1E, FZD2, JTB, NCSTN, NDNF, NF1, NUP62, OSR1, RAD21L1, SLC8A1, SVIL, TACSTD2, TRPM2, ZNF653

Column: NIHMS1554664-supplement-Sup_DataSet_4.xlsx-GO_AD_AB-Unnamed_281
Genes (14): APP, CALM2, CCT8L2, CEP57L1, CPNE1, CSPG4, DPP4, GMEB1, MAP3K21, MYO1C, NPM1, PIGR, TERB1, WT1

Column: NIHMS1554664-supplement-Sup_DataSet_4.xlsx-GO_AD_AB-Unnamed_282
Genes (14): AKT1, CALM2, CD2AP, CNGA1, CPTP, CTSS, PARVA, PTTG2, RNF41, ROBO2, RP1L1, SULT1B1, TPRKB, WNT4

Column: NIHMS1554664-supplement-Sup_DataSet_4.xlsx-GO_AD_AB-Unnamed_283
Genes (14): AQP1, CARM1, CCNA2, CENPS-CORT, MYSM1, NEUROG1, NRAP, PBX1, PC, RPS27A, RYR2, SVIP, TMEM79, TUBA8

Column: NIHMS1554664-supplement-Sup_DataSet_4.xlsx-GO_AD_AB-Unnamed_284
Genes (14): ADGRG3, CALM1, DDRGK1, DNAH2, ETAA1, PIK3R1, PINX1, PTCH1, RPL12, RXRG, STAT5B, TERB1, WDFY3, ZNF281

Column: NIHMS1554664-supplement-Sup_DataSet_4.xlsx-GO_AD_AB-Unnamed_285
Genes (14): ATF3, CAMK1D, CHMP4A, GRIN3A, GSTA3, GYG1, MPZL1, NR1I3, PAM, RALB, RXRA, SEPTIN9, TFDP1, ZNF224

Column: NIHMS1554664-supplement-Sup_DataSet_4.xlsx-GO_AD_AB-Unnamed_286
Genes (13): B4GAT1, CHMP1B, DGKQ, DTX3L, FAM110C, GAS6, GCNT1, NALF1, PBXIP1, RORC, RPL10A, TNIP1, UBL5

Column: NIHMS1554664-supplement-Sup_DataSet_4.xlsx-GO_AD_AB-Unnamed_287
Genes (12): CHST2, DYNLT2, EGFR, FEV, MAGI2, MFSD8, PKLR, RIPK4, SNCA, TCAF1, TGM2, VDAC1

Column: NIHMS1554664-supplement-Sup_DataSet_4.xlsx-GO_AD_AB-Unnamed_288
Genes (12): CEP290, COL4A1, DNAH14, EPHA1, HCN3, KCNU1, LAYN, PCCA, PDGFC, RYBP, TRAIP, WDR41

Column: NIHMS1554664-supplement-Sup_DataSet_4.xlsx-GO_AD_AB-Unnamed_289
Genes (13): AQP1, ARL2, C1QTNF2, GAL3ST3, HEYL, IFT140, KIF18B, LRIG2, MEI4, PARP1, PRKD1, SACK1A, TLR3

Column: NIHMS1554664-supplement-Sup_DataSet_4.xlsx-GO_AD_AB-Unnamed_290
Genes (12): ASIC5, CD247, CDKN2B, CHST1, DAGLB, FGD2, KATNA1, PPP1CB, RALB, SFMBT1, STING1, WNT7B

Column: NIHMS1554664-supplement-Sup_DataSet_4.xlsx-GO_AD_AB-Unnamed_291
Genes (12): CDKN2A, CNOT9, EGFR, FAF1, GRIN2B, KIF24, LRRK2, MIOS, MSRA, PITX2, RPS29, UBE2J1

Column: NIHMS1554664-supplement-Sup_DataSet_4.xlsx-GO_AD_AB-Unnamed_292
Genes (11): B3GALT6, FABP5, FAT4, ITGA1, MAPT, NCAPG2, NR1I2, SAP30, SHC3, SIGIRR, SREBF2

Column: NIHMS1554664-supplement-Sup_DataSet_4.xlsx-GO_AD_AB-Unnamed_293
Genes (11): B3GNT4, BRI3, EFCAB7, EPHA5, HAND2, MME, ROR1, SHTN1, TCF7L2, TSPAN4, VLDLR

Column: NIHMS1554664-supplement-Sup_DataSet_4.xlsx-GO_AD_AB-Unnamed_294
Genes (11): ACSF3, ALKBH6, ANKRA2, CTSB, DNAH17, NUP62, PAK1, PTCH1, PTPRJ, SNCA, SULF2

Column: NIHMS1554664-supplement-Sup_DataSet_4.xlsx-GO_AD_AB-Unnamed_295
Genes (11): CCNA2, IL31RA, KIF19, LEPROT, MTHFR, NF1, PAK1, PI4KA, RPS3, TMEM74, TNFRSF4

Column: NIHMS1554664-supplement-Sup_DataSet_4.xlsx-GO_AD_AB-Unnamed_296
Genes (11): ACOT4, CSNK1E, DRD2, DYNC1H1, HGSNAT, PDGFA, RPS3, SCARF2, SRD5A1, TBX20, USP7

Column: NIHMS1554664-supplement-Sup_DataSet_4.xlsx-GO_AD_AB-Unnamed_297
Genes (11): CPLANE1, FANCA, FEZ1, HPS6, ITGB3, OPLAH, SAP30L, SKP2, SVIL, TAOK2, TAX1BP3

Column: NIHMS1554664-supplement-Sup_DataSet_4.xlsx-GO_AD_AB-Unnamed_298
Genes (10): CCT2, COMMD6, CRHBP, MYO5A, PIPOX, PSAP, SOX17, TAOK2, TIRAP, UBXN2B

Column: NIHMS1554664-supplement-Sup_DataSet_4.xlsx-GO_AD_AB-Unnamed_299
Genes (10): ADRA2A, B3GNT3, DNAH10, GABRB2, HES5, INS, MED30, PLEKHF1, RELN, TIRAP

Column: NIHMS1554664-supplement-Sup_DataSet_4.xlsx-GO_AD_AB-Unnamed_300
Genes (9): ADRA2A, CHST13, GTF2A1, IL18, IL1RAP, KCNMB1, MAP1LC3C, MMP17, SMPD1

Column: NIHMS1554664-supplement-Sup_DataSet_4.xlsx-GO_AD_AB-Unnamed_301
Genes (9): CD226, CDX2, CEP290, EGFR, HDAC2, IBA57, KIF13B, TPP1, UBC

Column: NIHMS1554664-supplement-Sup_DataSet_4.xlsx-GO_AD_AB-Unnamed_302
Genes (9): ADAM8, ADO, AP1G1, BICD1, DLL1, NR6A1, NSD1, TUBA3C, ZNF431

Column: NIHMS1554664-supplement-Sup_DataSet_4.xlsx-GO_AD_AB-Unnamed_303
Genes (8): ADAM17, ANKRD1, ANKRD2, ANPEP, ANXA4, CHST15, CPAP, POU3F3

Column: NIHMS1554664-supplement-Sup_DataSet_4.xlsx-GO_AD_AB-Unnamed_304
Genes (9): ACSL1, ADI1, CACUL1, CALM1, E2F7, IFT54, PAK1, PELI1, VPS39

Column: NIHMS1554664-supplement-Sup_DataSet_4.xlsx-GO_AD_AB-Unnamed_305
Genes (9): BRD7, CACUL1, GSTA5, HMGA2, LGR4, PTPN14, TOGARAM1, UBXN6, ZNF675

Column: NIHMS1554664-supplement-Sup_DataSet_4.xlsx-GO_AD_AB-Unnamed_306
Genes (9): COPS2, GRM1, IL18, IRAK4, PDE3B, PRC1, RILP, SERPINB5, SLC25A10

Column: NIHMS1554664-supplement-Sup_DataSet_4.xlsx-GO_AD_AB-Unnamed_307
Genes (9): CHST6, CRIP1, DCTN1, DDRGK1, FOXO1, PCBD1, RANBP2, SH2D6, WDR81

Column: NIHMS1554664-supplement-Sup_DataSet_4.xlsx-GO_AD_AB-Unnamed_308
Genes (9): ACSM5, FMN1, GJA1, LMBRD1, MAP10, TAF10, THRB, TNIK, WWP2

Column: NIHMS1554664-supplement-Sup_DataSet_4.xlsx-GO_AD_AB-Unnamed_309
Genes (9): ACSM2A, EIF4E, FOXD1, NSG1, NTRK1, PRKCB, TTLL13, UTRN, WNT3A

Column: NIHMS1554664-supplement-Sup_DataSet_4.xlsx-GO_AD_AB-Unnamed_310
Genes (9): ACOT1, AKAP6, BANK1, HOXB7, NAB2, PLA2G4F, TIAM1, TRIM13, TTLL3

Column: NIHMS1554664-supplement-Sup_DataSet_4.xlsx-GO_AD_AB-Unnamed_311
Genes (8): BCL2L11, CDK20, CHUK, DGAT1, HAUS3, PCSK9, POU4F2, YWHAB

Column: NIHMS1554664-supplement-Sup_DataSet_4.xlsx-GO_AD_AB-Unnamed_312
Genes (8): EML6, FGF18, NFKBID, RNASE2, SP1, THY1, UBA52, ZFP36L2

Column: NIHMS1554664-supplement-Sup_DataSet_4.xlsx-GO_AD_AB-Unnamed_313
Genes (8): CTNNB1, DAB2, GHRL, KIF4B, NFAM1, PRELP, RNASE3, TTN

Column: NIHMS1554664-supplement-Sup_DataSet_4.xlsx-GO_AD_AB-Unnamed_314
Genes (8): BCL2L11, CYP2A6, NRG1, PPEF2, SDC2, SF1, SPOCK3, TLR9

Column: NIHMS1554664-supplement-Sup_DataSet_4.xlsx-GO_AD_AB-Unnamed_315
Genes (7): HR, KIT, NR4A2, SPNS1, SULT1C3, TIAM1, UBE2V1

Column: NIHMS1554664-supplement-Sup_DataSet_4.xlsx-GO_AD_AB-Unnamed_316
Genes (8): BRAF, E2F6, EEF1A1, GUSB, IMPACT, PYDC2, THEM5, TUBB3

Column: NIHMS1554664-supplement-Sup_DataSet_4.xlsx-GO_AD_AB-Unnamed_317
Genes (8): ATF5, DYNLL2, GABPA, INS, NRG1, PPP1R9A, SULT1A1, TRAPPC1

Column: NIHMS1554664-supplement-Sup_DataSet_4.xlsx-GO_AD_AB-Unnamed_318
Genes (8): APPL1, CFAP206, PINK1, SIN3A, SLC16A1, TMEM192, TPK1, TRIM34

Column: NIHMS1554664-supplement-Sup_DataSet_4.xlsx-GO_AD_AB-Unnamed_319
Genes (6): ACE, BRAF, GAL3ST4, LARP1, LDB2, NSG2
